Paper: PMC12456215
Gene lists read by software from the paper's tables and supplementary files (Rummagene). Names were converted to human gene symbols, whatever the organism studied; row order is not kept.

Column: KGMI_17_2560593.nxml-Table_2-Unnamed_0
Genes (24): PPP2R2C, TLR9, PPP2R1A, IFIH1, IFIT1, HPRT1, PPP2R3B, PPP2R5E, PPP2R5D, TLR3, RIGI, PPP2R2D, PPP2R2A, PPP2R5A, PPP2R2B, MAVS, PPP2R3A, PPP2R3C, PPP2R1B, STRN3, STRN, STRN4, PPP2R5C, PPP2R5B
